Paper: PMC12023715
Source: Rummagene, which extracts columns of genes from supplementary tables. Genes are given as human symbols even where the study used another organism, and not in the table's order.

Column: FSB2-39-e70567-s004.docx-0-IFN-gamma
Genes (13): TFF3, IL17A, IL13, IL22, IL4, IGFBP3, IL6, IL2, IL10, IL15, IL5, IL3, IL11
